Source: Rummagene, which extracts columns of genes from supplementary tables. Genes are given as human symbols even where the study used another organism, and not in the table's order.

Genes (9): ADAMTS5 CDK1 COL10A1 DTL NEK2 NUSAP1 TPX2 UBE2T UHRF1
Column: tcr-08-04-1086.nxml--Gene_symbol
Caption: and NEK2 were the top 10 differentially expressed genes between IDC and normal tissues (**Table 1**)  Summary of top 10 differentially expressed genes between breast normal tissue and breast cancer tissueUHRF1TPX2ADAMTS5NUSAP1COL10A1DTLUBE2TCDK1NEK2

Paper: PMC8797458
